Gene lists read by software from the paper's tables and supplementary files (Rummagene). Names were converted to human gene symbols, whatever the organism studied; row order is not kept.

Genes (5): TFF3, IFNB1, EVC2, CFD, SAT1
Column: ijerph-16-03755.nxml--Unnamed_0
Caption: each item ranges from 0.84 to 0.95, which exceeds the standard of 0.7 [48]. **Table 3**  Inter-construct correlationsPFIFFITFDFSATWADWGD

Paper: PMC6801564
